Paper: PMC6419852
Source: Rummagene, which extracts columns of genes from supplementary tables. Genes are given as human symbols even where the study used another organism, and not in the table's order.

Column: 12859_2019_2668_MOESM4_ESM.csv--mRNA
Caption: interactions for all miRNAs (The result of hiddenICP-Pam50 can be found in Additional file **4**)  Top 2000 predicted miRNA-mRNA interactions for all miRNAs by hiddenICP-Pam50. (CSV 77 kb)
Genes (717): A2ML1 ABAT ABCA10 ABCA4 ABCC11 ABHD12B ABI3BP ABO ACADL ACE2 ACMSD ACTA1 ACTL8 ACY3 ADAMDEC1 ADAMTS15 ADAMTS16 ADAMTS18 ADAMTS19 ADAMTS8 ADCY2 ADCY5 ADCYAP1 ADGRB1 ADGRF1 ADGRF4 ADGRV1 ADH1B ADIPOQ AFP AGR3 AGT AKR1B10 AKR1B15 AKR7A3 ALB ALDH1A2 ALDH1L1 ALOX15 AMBP AMH AMPD1 ANGPTL7 ANKRD34B ANO3 ANO5 AOC1 AP3B2 APOBEC3A APOD AQP3 AQP5 AQP7 AQP9 ARC AREG ARHGDIG ARMC3 ARX ASCL1 ASCL2 ASPHD1 ASPNAT ATP13A4 ATP13A5 ATP1A3 ATP1A4 B3GNT3 B4GALNT2 BCAN BCAS1 BMP4 BMP5 BMP7 BMPR1B BNC1 BRINP2 C14orf180 C16orf89 C2CD4A C2orf72 C4BPB C6 CACNA1B CACNA1D CACNA1F CACNG1 CACNG4 CADM2 CALB2 CALML5 CAMP CASP14 CASQ1 CBLN2 CBS CBX2 CCDC169 CCDC185 CCDC68 CCDC74A CCL17 CCL28 CCL7 CCNO CCNP CD177 CD19 CD1A CD1B CD38 CDC20B CDCA7 CDH22 CDH7 CDHR1 CDSN CEACAM5 CEACAM6 CEACAM7 CECR2 CELF5 CENPV CFAP221 CFAP47 CFAP57 CFAP61 CFB CFTR CHAD CHIT1 CHRDL1 CHRDL2 CHRNA5 CIDEA CIDEC CITED1 CLCA4 CLEC4E CLIC6 CLPSL1 CLSTN2 CMA1 CNGA1 CNNM1 CNR1 CNTFR CNTN1 CNTN2 CNTN3 COCH COL2A1 COL4A3 COL6A5 COL6A6 COL9A3 CP CPA3 CRISP3 CRLF1 CRYM CSAG1 CSMD1 CST1 CST9 CTNND2 CXCL10 CXCL11 CXCL13 CXCL14 CXCL17 CYP21A2 CYP24A1 CYP2B6 CYP2C8 CYP39A1 CYP4B1 CYP4F12 CYP4F22 CYP4F3 CYP4X1 CYP4Z1 DACT2 DAPL1 DCAF12L2 DCANP1 DCDC1 DCDC2 DEFB1 DIO1 DISP3 DKK1 DLX1 DMBX1 DMRTC1 DMRTC1B DNAH11 DNAH2 DNASE1L3 DNER DOC2A DOC2B DOK7 DQX1 DRC2 DRC3 DSG1 DUOX1 DUSP15 DUSP4 DUSP9 ECEL1 EDAR EDN3 EEF1A2 EFCAB12 EFCC1 EFHC2 EGF EGR3 EMILIN3 EMX1 EN2 ENTPD8 ENTREP2 EPHX4 ERICH3 ERICH5 ETV4 EYA1 EYA4 FABP4 FABP7 FAM135B FAM178B FAM3D FAT2 FBN3 FCER1A FCER2 FCGBP FCRL2 FCRL5 FGF10 FGF5 FGFR3 FIBCD1 FLT3 FOSB FOXA3 FOXD3 FOXI1 FRMPD1 FUT3 FUT6 FXYD1 GABRA2 GABRP GAD1 GAS2L2 GATA2 GATA5 GCM1 GCSAML GDF10 GFAP GFRA1 GJB1 GJB5 GJB6 GLYATL1 GLYATL2 GNG4 GNMT GPD1 GPM6A GPR158 GPR26 GPR87 GPT GPX2 GREB1L GRIA1 GRIK3 GRPR GSTA1 GSTM1 GSTM2 GZMB GZMM HBA1 HBA2 HBB HDC HEPACAM HEPN1 HES2 HGD HIF3A HNF4G HOXB13 HPGD HPSE2 HRCT1 HSD17B2 HSPB8 IFI6 IFIT1 IGDCC3 IGFALS IGFBPL1 IGFL1 IGFL2 IGFL3 IGSF9B IKZF3 IL12RB2 IL20 IL6 IL6ST INSM1 IRF4 IRX6 ISG15 ISL1 ITPKA IYD JAKMIP1 JCHAIN JSRP1 KCNA1 KCNB1 KCNC2 KCND3 KCNE1 KCNE4 KCNF1 KCNG3 KCNH8 KCNJ16 KCNK2 KCNK3 KCNQ5 KERA KIAA0319 KIAA1210 KIF12 KIF19 KIF1A KIF5A KIF5C KISS1R KLHDC7A KLK5 KLK7 KLK8 KREMEN2 KRT16 KRT23 KRT31 KRT32 KRT37 KRT5 KRT6A KRT6C KRT75 KRT81 KRT83 KRTAP5-2 L1CAM L1TD1 LAMP3 LAX1 LBP LCN10 LCN2 LDHC LGALS7 LGALS7B LGR5 LHFPL5 LHX2 LIN7A LINGO3 LRAT LRP1B LRP2 LRRC26 LRRC31 LRRIQ1 LRRN1 LSAMP LTB LY6G6C LYPD6 M1AP MAB21L4 MAOA MAOB MAP3K19 MAP7D2 MAPK10 MAT1A MCOLN3 MESP1 MFSD6L MGP MLXIPL MMP1 MMP10 MMP12 MMP13 MMP3 MNX1 MOGAT2 MPP2 MRAP2 MRGPRX3 MS4A2 MS4A8 MSLN MT1H MUC13 MUC15 MX1 MYBPC1 MYCBPAP MYH11 MYRIP MYT1 MZB1 NAP1L2 NAT1 NBPF4 NBPF6 NCAM2 NDP NEFM NEK10 NELL2 NETO1 NEURL1 NHLRC4 NKAIN1 NLGN1 NLGN4X NLRP2 NLRP7 NMU NOL4 NOX5 NPFFR2 NRG1 NRIP3 NRXN1 NTN4 NTNG1 NTRK3 NUGGC NWD1 NWD2 NXPH1 OBP2B OGDHL OLFM4 ORM1 ORM2 OSR1 OTOR OXGR1 PADI2 PADI3 PALM3 PARD6B PAX2 PCDH20 PCDHA11 PCDHA12 PCDHA13 PCDHGA10 PCDHGB1 PCK1 PCOLCE2 PCSK1N PCSK9 PDE8B PEBP4 PEG10 PENK PGCKA1 PGLYRP2 PGR PI15 PIGR PIP5K1B PKP1 PLA2G2A PLA2G3 PLAAT1 PLAAT5 PLAC1 PLCH1 PLEKHD1 PLEKHS1 PLIN1 PLIN4 PLIN5 PLP1 PNCK PNMA3 PNMT PNPLA3 PON3 PPM1E PPP1R14C PPP1R1A PPP1R36 PPP4R4 PRG4 PRND PRODH PRSS21 PRSS3 PSCA PTCHD1 PTGER3 PTPN20 PTPRN PTPRT PVALB PWWP3B RAET1L RAI2 RANBP3L RASAL1 RASD1 RASSF6 RBM24 RCOR2 RDH16 RERGL RGS22 RGS6 RGS9 RHBDL1 RHBDL3 RHEX RIMS2 RIPPLY3 RNASE7 RNF183 ROBO2 ROPN1 ROPN1B ROPN1L RSPO1 S100A1 S100A7 S100A8 S100A9 S100B SACK1A SAMD11 SCGB1D2 SCGB2A2 SCNN1B SCNN1G SCUBE2 SCUBE3 SDK2 SEC14L2 SEMA3B SERHL2 SERPINA11 SERPINA3 SFTPA1 SFTPA2 SGPP2 SHC4 SIGLEC12 SIGLEC6 SIM1 SLAIN1 SLC12A1 SLC13A2 SLC15A1 SLC15A2 SLC16A11 SLC16A6 SLC18A2 SLC19A3 SLC1A2 SLC23A1 SLC24A2 SLC25A48 SLC27A2 SLC35D3 SLC38A4 SLC40A1 SLC44A5 SLC5A8 SLC6A11 SLC6A14 SLC6A2 SLC7A10 SLC7A2 SLC7A4 SLC9A2 SLITRK5 SMC1B SNCG SNORC SNTG2 SORCS1 SOSTDC1 SOWAHA SOX10 SOX2 SP5 SPAG6 SPATA4 SPEF1 SPINK5 SPINK8 SPMAP2 SPP1 SPTBN4 SPTSSB SRPK3 SSTR2 ST6GALNAC1 ST8SIA2 ST8SIA6 STEAP4 STK32B STUM SULT1C2 SUSD3 SVOPL SYCE1L SYT8 TAC1 TBX1 TCEAL2 TCIM TCN1 TEKT2 TENM2 TEX14 TFDP3 TFF1 TFPI2 TFR2 TGFBR3 TGM3 TGM5 THBS4 THPO THRSP TIFAB TIMD4 TIMP4 TINCR TLX1 TM4SF19 TMC5 TMEM150C TMEM215 TMEM270 TMEM40 TMEM45B TMPRSS4 TMPRSS6 TNFRSF17 TNMD TNN TNNT2 TNS4 TP63 TPRG1 TPSAB1 TRARG1 TRIM58 TRPA1 TRPV3 TRPV6 TSLP TSPAN8 TSPYL5 TTC36 TTPA TTYH1 TUBA3C TUBA3D UBD UGT3A2 ULBP1 UMODL1 UPK3A VEPH1 VGF VGLL1 VIT VSIG2 VSTM2L VWA2 VWDE WDR17 WDR72 WFDC2 XCL2 ZBP1 ZFP57 ZNF385B ZNF648 ZNF676 ZNF98

Column: 12859_2019_2668_MOESM3_ESM.xlsx-top50-mRNA
Caption: to show the superiority of these methods. In the null experiment, we pick randomly **3**  Top 50, 100, 150 and 200 predicted miRNA-mRNA interactions for each miRNA by hiddenICP-Pam50. (XLSX 414 kb)
Genes (491): A2ML1 ABCA4 ABCC12 ABI3BP ABO ACADL ACOX2 ACTA1 ACTL8 ACY3 ADAMTS18 ADAMTS19 ADCY2 ADCY5 ADGRB1 ADGRF1 ADGRV1 ADH1B ADIRF ADRA2C AFP AKR1B10 AKR1B15 AKR7A3 ALB ALDH3B2 ALOX15B AMH AMPD1 ANGPTL7 ANKRD34B ANO3 ANO5 AOC1 AP3B2 APOBEC3A APOD AQP3 AREG ARX ASCL2 ASPHD1 ATP13A4 ATP13A5 ATP1A3 BCAN BCAS1 BMP5 BMP7 BMPR1B BNC1 BRINP1 BRINP2 C16orf89 C2CD4A C2orf72 C6 C6orf141 CA8 CACNA1D CADM2 CADM3 CALB2 CALML5 CAMP CASP14 CASQ1 CBS CBX2 CCDC169 CCDC185 CCDC68 CCL17 CCL28 CCL7 CCNO CCNP CD177 CD1A CD1B CD1E CD207 CDC20B CDSN CEACAM6 CEACAM7 CECR2 CELF5 CENPV CFAP47 CFB CGA CHI3L2 CHODL CHRDL2 CHRNA5 CLCA4 CLEC3A CLEC4E CLPSL2 CNGA1 CNNM1 CNR1 CNTFR CNTN1 CNTN2 CNTN3 COCH COL4A3 COL6A5 COL6A6 COL9A3 CRABP1 CRYAB CRYM CSAG1 CSMD1 CTNND2 CXCL11 CXCL14 CXCL17 CYP24A1 CYP2C8 CYP4B1 CYP4F12 CYP4F22 CYP4F3 CYP4X1 CYP4Z1 DACT2 DCAF12L2 DCDC2 DEFB1 DHRS2 DIO1 DISP3 DKK1 DLGAP1 DLX1 DLX3 DMBX1 DMRTA1 DNAAF1 DNAH2 DNAJC12 DNER DOC2B DOK7 DQX1 DRD2 DSG1 DUSP15 DUSP9 DYDC2 EDARADD EFCC1 EGF EGR3 EMILIN3 EMX1 EN2 ENTPD8 EPHA7 EPHA8 EPHX4 EREG ERICH5 ETV4 EYA1 EYA4 FAM135B FAM178B FAM181B FAM184B FAM3B FAM3D FCGBP FCN1 FCN2 FCRL2 FFAR2 FGF10 FGFR3 FGFR4 FIBCD1 FLRT3 FLT3 FOSB FOXA3 FOXI1 FUT3 FUT6 GATA2 GCM1 GDF10 GFAP GFRA1 GLYATL1 GNG4 GPM6A GPR158 GPR26 GPRIN2 GPT GPX2 GREB1L GRIA4 GRIK4 GRM4 GRPR GSTA1 GSTM1 GSTM2 HBA1 HBA2 HEPACAM HEPN1 HES2 HGD HIF3A HNF4G HOXB13 HPGD HPSE2 HRCT1 HS6ST2 HSD17B2 HSPB8 IFIT1 IGFBPL1 IGFL1 IGFL2 IGFL3 IL20 INSM1 IRX6 ITPKA IYD KCNB1 KCNC1 KCNF1 KCNG3 KCNH8 KCNJ16 KCNK2 KIF19 KIF5C KISS1R KLHDC7A KLK11 KLK13 KLK4 KLK8 KRT23 KRT31 KRT75 KRTAP5-2 L1CAM LAMP3 LBP LCN10 LDHC LGALS9B LGR5 LHFPL5 LHX2 LIN7A LMO3 LRAT LRP1B LRRC14B LRRIQ1 LRRN1 LSAMP M1AP MAB21L4 MAG MAOB MAP7D2 MAPK10 MAT1A MCOLN3 MESP1 MGP MMP10 MMP12 MMP3 MNX1 MS4A2 MSLN MT1A MUC13 MX1 MYBPC1 MYH11 MZB1 NAP1L2 NBPF4 NCAM2 NCMAP NDP NEK10 NELL2 NEURL1 NLGN1 NLGN4X NLRP2 NMU NOL4 NOVA1 NPFFR2 NPW NPY5R NRG1 NRIP3 NRXN1 NTN4 NTRK2 NWD2 NXPH1 OBP2B ODAD2 OGDHL OLFM4 ORM1 ORM2 OSR1 OTOR OXGR1 PCDHA11 PCDHA13 PCDHGB1 PCP4 PCSK1N PDE8B PDZK1IP1 PENK PGCKA1 PGLYRP2 PGR PI3 PLA2G2A PLAAT1 PLAC1 PLEKHG7 PLEKHS1 PLIN5 PNCK PNMT PNPLA3 POF1B PON1 PON3 PPP1R36 PPP4R4 PRG4 PRND PRSS21 PSCA PSG4 PTCHD1 PTGER3 PTPN20 PTPRN PTPRT PVALB PYDC1 RAET1L RAI2 RANBP3L RASAL1 RASD1 RASSF6 RBM24 RCOR2 RDH16 RET RGN RGS6 RGS9 RHBDL1 RHBDL3 RIMS1 RIMS2 RIMS4 RNASE7 S100A1 S100A7 S100A8 S100A9 SACK1A SACK1E SAMD11 SCNN1B SCNN1G SCUBE3 SDK2 SEC14L2 SELE SERHL2 SERPINA11 SIGLEC12 SLC12A1 SLC13A2 SLC15A2 SLC16A11 SLC18A2 SLC1A2 SLC23A1 SLC25A48 SLC26A3 SLC28A3 SLC30A2 SLC34A2 SLC35D3 SLC35F3 SLC38A4 SLC39A6 SLC44A5 SLC5A1 SLC5A8 SLC6A11 SLC6A14 SLC9A2 SLITRK5 SMC1B SNCG SNORC SNTG2 SORCS1 SOX2 SP5 SPAG6 SPINK5 SPINK8 SPMAP2 SPTSSB SRPK3 SSTR2 ST6GALNAC1 ST8SIA2 ST8SIA6 STEAP4 STUM SULT1C2 SUSD3 SVOPL SYCE1L TBX1 TCN1 TEKT2 TENM2 TEX14 TFPI2 TFR2 TGM3 TGM5 THRSP TIMP4 TINCR TM4SF19 TMEM150C TMEM270 TMEM45B TMPRSS4 TNFRSF17 TNN TNNT2 TNS4 TRPA1 TRPV3 TSPAN8 TSPYL5 TUBB2B UBD UGT2B15 UGT3A2 UPK3A VGF VSTM2L VWA2 VWDE WDR17 WDR72 XDH ZBP1 ZBTB16 ZNF334 ZNF385B ZNF676 ZNF98

Column: 12859_2019_2668_MOESM3_ESM.xlsx-top100-mRNA
Caption: to show the superiority of these methods. In the null experiment, we pick randomly **3**  Top 50, 100, 150 and 200 predicted miRNA-mRNA interactions for each miRNA by hiddenICP-Pam50. (XLSX 414 kb)
Genes (775): A2ML1 ABAT ABCA4 ABCA8 ABCC12 ABCC6 ABI3BP ABO ACADL ACE2 ACOX2 ACTA1 ACTG2 ACTL8 ACY3 ADAM32 ADAMDEC1 ADAMTS15 ADAMTS16 ADAMTS18 ADAMTS19 ADAMTS8 ADCY2 ADCY5 ADCYAP1 ADGRB1 ADGRF1 ADGRF4 ADGRV1 ADH1B ADIPOQ ADIRF ADRA2C ADRB1 AFP AGT AGTR1 AKR1B10 AKR1B15 AKR7A3 ALB ALDH3B2 ALOX15 ALOX15B ALX4 AMH AMPD1 ANGPTL7 ANKRD34B ANO3 ANO5 AOC1 AP3B2 APOBEC3A APOD AQP3 AQP7 AQP9 ARC AREG ARHGDIG ARX ASCL1 ASCL2 ASPHD1 ATP10B ATP13A4 ATP13A5 ATP1A3 ATP6V0A4 B4GALNT2 BARX1 BCAN BCAS1 BEX1 BMP4 BMP5 BMP7 BMPR1B BNC1 BRINP1 BRINP2 BRSK2 C16orf89 C2CD4A C2orf72 C4BPA C4BPB C5orf46 C6 C6orf141 C7 CA8 CA9 CACNA1D CACNG1 CACNG4 CADM2 CADM3 CALB2 CALML5 CAMP CARMIL2 CASP14 CASQ1 CBS CBX2 CCDC169 CCDC185 CCDC68 CCL17 CCL28 CCL7 CCN6 CCNO CCNP CD177 CD1A CD1B CD1C CD1E CD207 CD79A CDC20B CDH22 CDSN CEACAM6 CEACAM7 CECR2 CELF5 CENPV CES3 CFAP47 CFAP57 CFAP61 CFB CFTR CGA CHAD CHI3L2 CHODL CHRDL2 CHRNA5 CHRNB2 CITED1 CITED4 CLCA4 CLEC17A CLEC3A CLEC4E CLEC9A CLPSL1 CLPSL2 CNGA1 CNNM1 CNR1 CNTFR CNTN1 CNTN2 CNTN3 COCH COL2A1 COL4A3 COL4A6 COL6A5 COL6A6 COL9A3 CPA3 CPB1 CRABP1 CRISP3 CRYAB CRYM CSAG1 CSMD1 CST1 CST9 CTNND2 CXCL11 CXCL14 CXCL17 CXCL3 CXCL5 CXCL9 CYP24A1 CYP2B6 CYP2C8 CYP39A1 CYP4B1 CYP4F12 CYP4F22 CYP4F3 CYP4X1 CYP4Z1 DACT2 DAPL1 DCAF12L2 DCANP1 DCDC2 DEFB1 DHRS2 DIO1 DISP3 DKK1 DLGAP1 DLX1 DLX3 DMBX1 DMRTA1 DNAAF1 DNAH11 DNAH2 DNAH5 DNAJC12 DNASE1L3 DNER DOC2B DOK7 DPYSL4 DQX1 DRC3 DRD2 DSG1 DUOX1 DUSP15 DUSP4 DUSP9 DYDC2 ECEL1 EDAR EDARADD EDN2 EEF1A2 EFCC1 EGF EGR3 ELFN2 EMILIN3 EMX1 EN2 ENTPD8 EPHA7 EPHA8 EPHX4 ERAP2 EREG ERICH5 ESR1 ETV4 EVPLL EYA1 EYA4 FABP7 FAM135B FAM178B FAM181B FAM184B FAM3B FAM3D FAM81B FCGBP FCN1 FCN2 FCRL2 FCRL3 FCRL5 FCRLA FFAR2 FGF10 FGF5 FGFBP1 FGFR3 FGFR4 FIBCD1 FLRT3 FLT3 FOLR1 FOSB FOXA3 FOXD1 FOXD3 FOXI1 FSIP1 FUT3 FUT6 GABRA2 GABRP GAD1 GATA2 GATA5 GCM1 GDF10 GDF15 GDF5 GFAP GFRA1 GJB5 GJB6 GLI1 GLYAT GLYATL1 GNG4 GPD1 GPM6A GPR158 GPR26 GPRIN2 GPT GPX2 GRB14 GREB1L GRIA4 GRIK3 GRIK4 GRM4 GRPR GSTA1 GSTM1 GSTM2 HABP2 HBA1 HBA2 HBB HDC HEPACAM HEPN1 HES2 HGD HIF3A HMGCLL1 HNF4G HOXB13 HPGD HPSE2 HRCT1 HS6ST2 HSD17B2 HSPB8 IFI6 IFIT1 IGDCC3 IGF1 IGFBPL1 IGFL1 IGFL2 IGFL3 IL1RAPL2 IL20 IL33 IL36R INSM1 IRX4 IRX6 ISL1 ITPKA IYD JAKMIP1 JSRP1 KCNB1 KCNC1 KCND3 KCNE1 KCNF1 KCNG1 KCNG3 KCNH8 KCNJ16 KCNK15 KCNK2 KCNK3 KERA KIAA0319 KIAA1210 KIF19 KIF1A KIF5A KIF5C KISS1R KLHDC7A KLK1 KLK11 KLK13 KLK14 KLK4 KLK5 KLK7 KLK8 KLRC3 KREMEN2 KRT23 KRT31 KRT32 KRT5 KRT6A KRT6C KRT75 KRTAP5-2 L1CAM L1TD1 LAMP3 LBP LCN10 LCN2 LDHC LEP LGALS9B LGR5 LHFPL5 LHX2 LIN7A LINGO3 LMO3 LRAT LRP1B LRP2 LRRC14B LRRIQ1 LRRN1 LSAMP LTF LUZP2 LY6G6C M1AP MAB21L4 MAG MAOA MAOB MAP7D2 MAPK10 MARCO MAST1 MAT1A MCOLN3 MESP1 MGP MLXIPL MMP10 MMP12 MMP3 MNX1 MPP2 MS4A2 MS4A8 MSLN MSMB MT1A MT1H MUC13 MUC15 MUC2 MUCL1 MX1 MYBPC1 MYH11 MYT1 MZB1 NAP1L2 NAT1 NBPF4 NBPF6 NCAM2 NCMAP NDP NEK10 NELL2 NEURL1 NGFR NHLRC4 NLGN1 NLGN4X NLRP2 NMU NOL4 NOVA1 NOX5 NPFFR2 NPW NPY1R NPY5R NRG1 NRG2 NRIP3 NRXN1 NRXN3 NTN4 NTNG1 NTRK2 NTRK3 NUGGC NWD1 NWD2 NXNL2 NXPH1 OBP2B ODAD2 OGDHL OLFM4 ORM1 ORM2 OSR1 OTOR OXGR1 PADI2 PAH PAX1 PAX8 PCDH20 PCDHA11 PCDHA13 PCDHB2 PCDHGA10 PCDHGB1 PCDHGB4 PCOLCE2 PCP4 PCSK1N PCSK9 PDE10A PDE8B PDZK1IP1 PDZRN4 PEG10 PENK PGCKA1 PGLYRP2 PGR PHGR1 PI15 PI3 PIGR PIP5K1B PKP1 PLA2G2A PLAAT1 PLAAT2 PLAC1 PLAC8 PLEKHD1 PLEKHG7 PLEKHS1 PLIN1 PLIN5 PLP1 PLPPR5 PNCK PNMA3 PNMT PNPLA3 POF1B PON1 PON3 PPP1R14C PPP1R1A PPP1R36 PPP2R2C PPP4R4 PRG4 PRND PRODH PRSS21 PRSS50 PSCA PSG4 PTCHD1 PTGER3 PTPN20 PTPRN PTPRT PVALB PWWP3B PYDC1 PYY RAB3B RAB3C RAET1E RAET1L RAI2 RAMP1 RANBP3L RASAL1 RASD1 RASSF6 RBM24 RCOR2 RDH16 RELN RET RGN RGS6 RGS9 RHBDL1 RHBDL3 RHBG RHEX RIC3 RIIAD1 RIMS1 RIMS2 RIMS4 RNASE7 RNF212 ROBO2 ROPN1 S100A1 S100A7 S100A8 S100A9 S100B SACK1A SACK1E SAMD11 SCGB2A2 SCNN1B SCNN1G SCUBE1 SCUBE3 SDK2 SEC14L2 SELE SEMA3E SERHL2 SERPINA11 SERPINA12 SERPINA4 SERPINB2 SH3RF2 SHC4 SHISA6 SHISA9 SIGLEC12 SIX1 SIX3 SLAIN1 SLC12A1 SLC13A2 SLC15A1 SLC15A2 SLC16A11 SLC16A6 SLC18A2 SLC1A2 SLC23A1 SLC24A2 SLC25A48 SLC26A3 SLC28A3 SLC30A2 SLC30A8 SLC34A2 SLC35D3 SLC35F3 SLC38A4 SLC39A6 SLC44A5 SLC5A1 SLC5A8 SLC6A11 SLC6A14 SLC6A15 SLC6A2 SLC6A4 SLC7A10 SLC9A2 SLITRK5 SMC1B SNCG SNORC SNTG2 SORCS1 SOSTDC1 SOWAHA SOX10 SOX2 SP5 SPAG6 SPATA4 SPESP1 SPINK5 SPINK8 SPMAP2 SPP1 SPTBN4 SPTSSB SRPK3 SSTR2 ST6GALNAC1 ST8SIA2 ST8SIA6 STC2 STEAP4 STUM SULT1C2 SUSD3 SVOPL SYCE1L SYT1 SYT5 SYT8 TBX1 TCIM TCN1 TEKT2 TENM2 TEX14 TFAP2B TFDP3 TFF1 TFPI2 TFR2 TGM3 TGM5 THBS4 THPO THRSP TIFAB TIMD4 TIMP4 TINCR TM4SF19 TMC5 TMEM139 TMEM150C TMEM232 TMEM270 TMEM40 TMEM45B TMPRSS4 TNFRSF17 TNMD TNN TNNT2 TNS4 TP63 TRARG1 TRH TRIM58 TRPA1 TRPV3 TSLP TSPAN8 TSPYL5 TTC36 TTPA TUBB2B UBD UGT2B15 UGT3A2 ULBP1 UPK3A UTS2 VEPH1 VGF VIT VSIG2 VSTM2A VSTM2L VTCN1 VWA2 VWDE WDR17 WDR72 WNT11 WNT4 WT1 XCL2 XDH XKR9 ZBP1 ZBTB16 ZFP57 ZMAT4 ZNF334 ZNF385B ZNF676 ZNF98

Column: 12859_2019_2668_MOESM3_ESM.xlsx-top150-mRNA
Caption: to show the superiority of these methods. In the null experiment, we pick randomly **3**  Top 50, 100, 150 and 200 predicted miRNA-mRNA interactions for each miRNA by hiddenICP-Pam50. (XLSX 414 kb)
Genes (992): A2ML1 AARD ABAT ABCA10 ABCA4 ABCA8 ABCA9 ABCC11 ABCC12 ABCC6 ABI3BP ABO ACADL ACE2 ACMSD ACOX2 ACTA1 ACTG2 ACTL8 ACTN2 ACY3 ADAM32 ADAMDEC1 ADAMTS15 ADAMTS16 ADAMTS18 ADAMTS19 ADAMTS8 ADCY2 ADCY5 ADCYAP1 ADGRB1 ADGRF1 ADGRF4 ADGRV1 ADH1A ADH1B ADIPOQ ADIRF ADRA2C ADRB1 AFP AGR2 AGR3 AGT AGTR1 AK5 AKR1B10 AKR1B15 AKR7A3 ALB ALDH3B2 ALOX15 ALOX15B ALX4 AMH AMPD1 ANGPTL7 ANKFN1 ANKRD34B ANO3 ANO5 AOC1 AP3B2 APOBEC3A APOD AQP3 AQP7 AQP9 ARC AREG ARHGAP36 ARHGDIG ARX ASCL1 ASCL2 ASPHD1 ASTN1 ATP10B ATP13A4 ATP13A5 ATP1A2 ATP1A3 ATP1A4 ATP6V0A4 ATRNL1 B3GALT5 B3GAT1 B4GALNT2 BARX1 BCAN BCAS1 BCL11B BEX1 BMP4 BMP5 BMP7 BMPR1B BNC1 BPI BRINP1 BRINP2 BRSK2 C14orf180 C16orf89 C2CD4A C2orf72 C4BPA C4BPB C5orf46 C6 C6orf141 C7 CA8 CA9 CABCOCO1 CACNA1B CACNA1D CACNA1G CACNG1 CACNG4 CADM2 CADM3 CALB2 CALML5 CAMK2B CAMP CAPSL CARMIL2 CASP14 CASQ1 CBS CBX2 CCDC158 CCDC169 CCDC185 CCDC68 CCDC74A CCL17 CCL21 CCL28 CCL7 CCN6 CCNO CCNP CD177 CD19 CD1A CD1B CD1C CD1E CD207 CD38 CD79A CDC20B CDCA7 CDH22 CDH7 CDHR1 CDKL2 CDSN CEACAM5 CEACAM6 CEACAM7 CECR2 CELF5 CENPV CES3 CFAP221 CFAP47 CFAP57 CFAP61 CFB CFTR CGA CHAD CHI3L2 CHIT1 CHL1 CHODL CHRDL2 CHRNA5 CHRNB2 CIDEA CIDEC CITED1 CITED4 CLCA2 CLCA4 CLEC17A CLEC3A CLEC4E CLEC9A CLPSL1 CLPSL2 CLXN CNGA1 CNGA3 CNNM1 CNR1 CNTFR CNTN1 CNTN2 CNTN3 COCH COL11A1 COL2A1 COL4A3 COL4A6 COL6A5 COL6A6 COL9A3 COMP CPA3 CPB1 CPNE7 CRABP1 CRISP3 CRLF1 CRYAB CRYBG2 CRYM CSAG1 CSMD1 CST1 CST6 CST9 CTNND2 CXCL10 CXCL11 CXCL13 CXCL14 CXCL17 CXCL3 CXCL5 CXCL9 CYP24A1 CYP26A1 CYP2A7 CYP2B6 CYP2C8 CYP39A1 CYP4B1 CYP4F12 CYP4F22 CYP4F3 CYP4X1 CYP4Z1 DACT2 DAPL1 DCAF12L2 DCANP1 DCDC1 DCDC2 DEFB1 DES DHRS2 DIO1 DISP3 DKK1 DLGAP1 DLX1 DLX3 DMBX1 DMRTA1 DNAAF1 DNAH11 DNAH2 DNAH5 DNAI1 DNAJC12 DNASE1L3 DNASE2B DNER DOC2A DOC2B DOK7 DPYSL4 DQX1 DRC2 DRC3 DRD1 DRD2 DSCAML1 DSG1 DUOX1 DUSP15 DUSP4 DUSP9 DYDC2 ECEL1 EDAR EDARADD EDN2 EEF1A2 EFCC1 EGF EGR3 ELFN2 EMILIN3 EMX1 EN2 ENTPD8 EOMES EPHA7 EPHA8 EPHX4 ERAP2 EREG ERICH5 ESR1 ETNPPL ETV4 EVPLL EYA1 EYA4 F7 FABP4 FABP7 FAM135B FAM178B FAM181B FAM184B FAM3B FAM3D FAM81B FBN2 FBN3 FCER1A FCER2 FCGBP FCN1 FCN2 FCRL2 FCRL3 FCRL5 FCRLA FFAR2 FGF10 FGF5 FGFBP1 FGFR3 FGFR4 FIBCD1 FLRT3 FLT3 FOLR1 FOSB FOXA3 FOXD1 FOXD3 FOXI1 FRMPD1 FSIP1 FUT3 FUT6 FUT9 FYB2 GABRA2 GABRP GAD1 GAL3ST2 GATA2 GATA5 GBP5 GCM1 GCSAML GDF10 GDF15 GDF5 GFAP GFRA1 GJB1 GJB5 GJB6 GLDC GLI1 GLRA3 GLYAT GLYATL1 GNG4 GPD1 GPM6A GPR158 GPR26 GPRIN2 GPT GPX2 GRB14 GREB1 GREB1L GRIA4 GRIK3 GRIK4 GRM4 GRP GRPR GSTA1 GSTM1 GSTM2 GSTM3 GZMB GZMK HABP2 HAPLN1 HBA1 HBA2 HBB HDC HEPACAM HEPN1 HES2 HGD HIF3A HMGCLL1 HNF4G HOGA1 HOXB13 HPGD HPSE2 HPX HRCT1 HS6ST2 HSD17B2 HSPB8 IBSP IDO1 IFI6 IFIT1 IGDCC3 IGF1 IGFALS IGFBPL1 IGFL1 IGFL2 IGFL3 IGSF9B IL12RB2 IL19 IL1R2 IL1RAPL2 IL20 IL33 IL36R IL6ST INSM1 IRF4 IRX4 IRX6 ISL1 ITPKA IYD JAKMIP1 JCHAIN JSRP1 KCNA1 KCNB1 KCNC1 KCNC2 KCNC3 KCND3 KCNE1 KCNE4 KCNF1 KCNG1 KCNG3 KCNH8 KCNJ16 KCNK15 KCNK2 KCNK3 KCNQ5 KERA KIAA0319 KIAA1210 KIF19 KIF1A KIF5A KIF5C KISS1R KLHDC7A KLK1 KLK10 KLK11 KLK13 KLK14 KLK4 KLK5 KLK7 KLK8 KLRC3 KREMEN2 KRT15 KRT16 KRT23 KRT31 KRT32 KRT37 KRT5 KRT6A KRT6C KRT75 KRT83 KRTAP5-2 L1CAM L1TD1 LAMP3 LAX1 LBP LCN10 LCN2 LDHC LEP LGALS7 LGALS7B LGALS9B LGR5 LHFPL5 LHX2 LIN7A LINGO3 LMO3 LRAT LRP1B LRP2 LRRC10B LRRC14B LRRC26 LRRC31 LRRIQ1 LRRN1 LRTM2 LSAMP LTF LUZP2 LY6D LY6G6C LY6K LYPD6 M1AP MAB21L4 MAG MAOA MAOB MAP7D2 MAPK10 MAPK15 MARCO MAST1 MAT1A MCOLN3 MESP1 MFSD6L MGP MLXIPL MMP1 MMP10 MMP12 MMP13 MMP3 MNX1 MOGAT2 MPP2 MS4A2 MS4A8 MSLN MSMB MT1A MT1H MUC13 MUC15 MUC2 MUC6 MUCL1 MX1 MYBPC1 MYEOV MYH11 MYO3B MYT1 MZB1 NAP1L2 NAT1 NBPF4 NBPF6 NCAM2 NCMAP NDP NEFM NEK10 NELL2 NETO1 NEURL1 NGFR NHLRC4 NKAIN1 NKX2-8 NLGN1 NLGN4X NLRP2 NLRP7 NMU NOL4 NOVA1 NOX5 NPFFR2 NPW NPY1R NPY5R NRG1 NRG2 NRIP3 NRXN1 NRXN3 NTN4 NTNG1 NTRK2 NTRK3 NUGGC NUPR2 NWD1 NWD2 NXNL2 NXPH1 OBP2B ODAD2 OGDHL OLFM4 OR2W3 ORM1 ORM2 OSR1 OTOR OXGR1 P2RX2 PADI2 PADI3 PAH PALM3 PARD6B PAX1 PAX2 PAX8 PCDH20 PCDHA11 PCDHA12 PCDHA13 PCDHA2 PCDHA4 PCDHA6 PCDHB2 PCDHGA10 PCDHGB1 PCDHGB4 PCK1 PCOLCE2 PCP4 PCSK1N PCSK9 PDE10A PDE8B PDZK1IP1 PDZRN4 PEBP4 PEG10 PENK PGCKA1 PGLYRP2 PGR PHGR1 PI15 PI16 PI3 PIGR PIP5K1B PKHD1 PKP1 PLA2G2A PLA2G3 PLAAT1 PLAAT2 PLAC1 PLAC8 PLEKHD1 PLEKHG7 PLEKHS1 PLIN1 PLIN4 PLIN5 PLP1 PLPPR5 PNCK PNMA3 PNMT PNPLA3 POF1B PON1 PON3 PPM1E PPP1R14C PPP1R1A PPP1R1B PPP1R36 PPP1R3C PPP2R2C PPP4R4 PREX2 PRG4 PRND PRODH PRSS21 PRSS3 PRSS50 PSCA PSG4 PTCHD1 PTGER3 PTPN20 PTPRN PTPRN2 PTPRT PTX3 PVALB PWWP3B PYDC1 PYY RAB39B RAB3B RAB3C RAET1E RAET1L RAI2 RAMP1 RANBP3L RASAL1 RASD1 RASSF6 RBM24 RCOR2 RDH16 RELN RERGL RET RGN RGS22 RGS6 RGS9 RHBDL1 RHBDL3 RHBG RHCG RHEX RIC3 RIIAD1 RIMS1 RIMS2 RIMS4 RIPPLY3 RNASE7 RNF212 ROBO2 ROPN1 ROPN1B ROPN1L RPL9 RPS27 RSPO1 S100A1 S100A7 S100A8 S100A9 S100B S100P SACK1A SACK1E SAMD11 SBSN SCAND3 SCGB1D2 SCGB2A1 SCGB2A2 SCN7A SCNN1B SCNN1G SCUBE1 SCUBE2 SCUBE3 SDK2 SDR16C5 SEC14L2 SELE SEMA3B SEMA3E SERHL2 SERPINA11 SERPINA12 SERPINA3 SERPINA4 SERPINA5 SERPINA6 SERPINB2 SEZ6L SFTPA1 SFTPA2 SGPP2 SH3RF2 SHC4 SHISA2 SHISA6 SHISA9 SIGLEC12 SIGLEC6 SIX1 SIX2 SIX3 SLAIN1 SLC12A1 SLC13A2 SLC15A1 SLC15A2 SLC16A11 SLC16A6 SLC18A2 SLC19A3 SLC1A2 SLC23A1 SLC24A2 SLC25A48 SLC26A3 SLC27A2 SLC28A3 SLC30A2 SLC30A8 SLC34A2 SLC35D3 SLC35F3 SLC38A4 SLC39A6 SLC40A1 SLC44A5 SLC5A1 SLC5A8 SLC6A11 SLC6A14 SLC6A15 SLC6A2 SLC6A4 SLC7A10 SLC7A4 SLC9A2 SLITRK5 SLITRK6 SMC1B SNCG SNORC SNTG2 SORCS1 SOSTDC1 SOWAHA SOX10 SOX2 SP5 SPAG6 SPATA4 SPESP1 SPINK5 SPINK8 SPMAP2 SPMIP5 SPP1 SPTBN4 SPTSSB SRPK3 SSTR2 ST6GALNAC1 ST8SIA2 ST8SIA6 STAB2 STC2 STEAP4 STUM SULT1C2 SUSD3 SVOPL SYCE1L SYT1 SYT5 SYT8 TAC1 TACR1 TAT TBX1 TCEAL2 TCIM TCL1A TCN1 TEKT2 TENM2 TEX14 TF TFAP2B TFCP2L1 TFDP3 TFF1 TFPI2 TFR2 TGFBR3 TGM3 TGM5 THBS4 THPO THRSP TIFAB TIMD4 TIMP4 TINCR TLX1 TM4SF19 TMC5 TMEM139 TMEM150C TMEM213 TMEM232 TMEM26 TMEM270 TMEM40 TMEM45B TMPRSS4 TMPRSS6 TNFRSF17 TNMD TNN TNNT2 TNS4 TP63 TPRG1 TRARG1 TRH TRHDE TRIM58 TRPA1 TRPV3 TSLP TSPAN8 TSPYL5 TTC36 TTPA TUBA3C TUBA3D TUBB2B UBD UGT2B11 UGT2B15 UGT3A2 ULBP1 UMODL1 UNC5A UPK1A UPK3A UTS2 VEPH1 VGF VGLL1 VIT VSIG2 VSTM2A VSTM2L VTCN1 VWA2 VWDE WDR17 WDR72 WFDC2 WNK4 WNT11 WNT4 WNT6 WT1 XCL2 XDH XK XKR9 ZBED2 ZBP1 ZBTB16 ZFP57 ZMAT4 ZNF334 ZNF385B ZNF676 ZNF831 ZNF98

Column: 12859_2019_2668_MOESM3_ESM.xlsx-top200-mRNA
Caption: to show the superiority of these methods. In the null experiment, we pick randomly **3**  Top 50, 100, 150 and 200 predicted miRNA-mRNA interactions for each miRNA by hiddenICP-Pam50. (XLSX 414 kb)
Genes (1122): A2ML1 AARD ABAT ABCA10 ABCA12 ABCA13 ABCA4 ABCA8 ABCA9 ABCC11 ABCC12 ABCC6 ABCC8 ABI3BP ABO ACADL ACE2 ACMSD ACOX2 ACTA1 ACTG2 ACTL8 ACTN2 ACY3 ADAM32 ADAMDEC1 ADAMTS15 ADAMTS16 ADAMTS18 ADAMTS19 ADAMTS8 ADCY2 ADCY5 ADCYAP1 ADGRB1 ADGRF1 ADGRF4 ADGRV1 ADH1A ADH1B ADH1C ADIPOQ ADIRF ADRA2C ADRB1 AFP AGR2 AGR3 AGT AGTR1 AK5 AKR1B10 AKR1B15 AKR7A3 ALB ALDH1L1 ALDH3B2 ALOX15 ALOX15B ALX4 AMBP AMH AMPD1 ANGPTL7 ANKFN1 ANKRD30B ANKRD34B ANO3 ANO5 AOC1 AP3B2 APOBEC3A APOD AQP3 AQP5 AQP7 AQP9 ARC AREG ARHGAP36 ARHGDIG ARMC3 ARX ASCL1 ASCL2 ASPHD1 ASTN1 ATP10B ATP13A4 ATP13A5 ATP1A2 ATP1A3 ATP1A4 ATP6V0A4 ATP6V0D2 ATRNL1 B3GALT5 B3GAT1 B3GNT3 B4GALNT2 BARX1 BCAN BCAS1 BCL11B BEST3 BEX1 BMP4 BMP5 BMP7 BMPR1B BNC1 BPI BRINP1 BRINP2 BRSK2 BTLA C14orf180 C16orf89 C1orf116 C2CD4A C2orf72 C4BPA C4BPB C5orf46 C6 C6orf141 C7 CA8 CA9 CABCOCO1 CABP4 CACNA1B CACNA1D CACNA1G CACNA1I CACNG1 CACNG4 CADM2 CADM3 CALB2 CALML3 CALML5 CALN1 CAMK2B CAMP CAPSL CARMIL2 CASP14 CASQ1 CBLN1 CBLN2 CBS CBX2 CCDC158 CCDC169 CCDC185 CCDC68 CCDC74A CCL17 CCL21 CCL28 CCL7 CCN6 CCNO CCNP CCR7 CD177 CD19 CD1A CD1B CD1C CD1E CD207 CD38 CD40LG CD79A CDC20B CDCA7 CDH22 CDH7 CDHR1 CDKL2 CDSN CEACAM5 CEACAM6 CEACAM7 CECR2 CELF5 CENPV CES3 CFAP221 CFAP47 CFAP57 CFAP61 CFB CFD CFTR CGA CHAD CHI3L2 CHIT1 CHL1 CHODL CHRDL1 CHRDL2 CHRM1 CHRNA5 CHRNB2 CHST8 CHST9 CIB3 CIDEA CIDEC CITED1 CITED4 CLCA2 CLCA4 CLDN11 CLEC17A CLEC3A CLEC4E CLEC9A CLPSL1 CLPSL2 CLSTN2 CLXN CNGA1 CNGA3 CNNM1 CNR1 CNTFR CNTN1 CNTN2 CNTN3 CNTNAP2 CNTNAP3 CNTNAP3B COCH COL11A1 COL2A1 COL4A3 COL4A6 COL6A5 COL6A6 COL9A3 COMP CORO6 CP CPA3 CPB1 CPNE7 CRABP1 CRISP3 CRLF1 CRYAB CRYBG2 CRYM CSAG1 CSDC2 CSMD1 CST1 CST6 CST9 CTNND2 CTSG CUX2 CXCL10 CXCL11 CXCL13 CXCL14 CXCL17 CXCL3 CXCL5 CXCL6 CXCL9 CXCR5 CYP21A2 CYP24A1 CYP26A1 CYP2A6 CYP2A7 CYP2B6 CYP2C8 CYP39A1 CYP4B1 CYP4F12 CYP4F22 CYP4F3 CYP4X1 CYP4Z1 DACT2 DAPL1 DCAF12L2 DCANP1 DCDC1 DCDC2 DEFB1 DES DHRS2 DIO1 DISP3 DKK1 DLGAP1 DLL3 DLX1 DLX3 DMBX1 DMRTA1 DMRTC1 DMRTC1B DNAAF1 DNAH11 DNAH2 DNAH5 DNAI1 DNAJC12 DNASE1L3 DNASE2B DNER DOC2A DOC2B DOK7 DPYSL4 DQX1 DRC2 DRC3 DRD1 DRD2 DSCAML1 DSG1 DUOX1 DUSP15 DUSP4 DUSP9 DYDC2 ECEL1 EDAR EDARADD EDN2 EDN3 EEF1A2 EFCAB12 EFCC1 EGF EGR3 ELF5 ELFN2 ELOVL2 EMILIN3 EMX1 EN2 ENTPD8 ENTREP2 EOMES EPHA7 EPHA8 EPHX4 ERAP2 EREG ERICH5 ESR1 ETNPPL ETV4 EVPLL EYA1 EYA4 F7 FABP4 FABP7 FAM135B FAM178B FAM181B FAM184B FAM3B FAM3D FAM81B FBN2 FBN3 FCER1A FCER2 FCGBP FCN1 FCN2 FCRL1 FCRL2 FCRL3 FCRL5 FCRLA FDCSP FFAR2 FGF10 FGF5 FGFBP1 FGFR3 FGFR4 FIBCD1 FLRT3 FLT3 FOLR1 FOSB FOXA3 FOXD1 FOXD3 FOXI1 FOXN1 FRMPD1 FSIP1 FUT3 FUT6 FUT9 FXYD1 FYB2 GABRA2 GABRP GAD1 GAL GAL3ST2 GALNT16 GAS2L2 GATA2 GATA5 GBP5 GCM1 GCSAML GDF10 GDF15 GDF5 GFAP GFRA1 GJB1 GJB3 GJB5 GJB6 GLDC GLI1 GLRA3 GLYAT GLYATL1 GLYATL2 GNG4 GPD1 GPM6A GPR158 GPR26 GPR87 GPRIN2 GPT GPX2 GRB14 GREB1 GREB1L GRIA1 GRIA4 GRIK3 GRIK4 GRM4 GRP GRPR GSTA1 GSTM1 GSTM2 GSTM3 GTF2A1L GZMB GZMK HABP2 HAPLN1 HAS1 HBA1 HBA2 HBB HDC HEPACAM HEPACAM2 HEPN1 HES2 HGD HIF3A HMGCLL1 HNF4G HOGA1 HOXB13 HP HPGD HPSE2 HPX HRCT1 HS6ST2 HSD17B2 HSPB8 IBSP IDO1 IFI6 IFIT1 IGDCC3 IGF1 IGFALS IGFBPL1 IGFL1 IGFL2 IGFL3 IGSF9B IKZF3 IL12B IL12RB2 IL17B IL19 IL1R2 IL1RAPL2 IL20 IL22RA2 IL33 IL36R IL6 IL6ST INSM1 INSYN2A IRF4 IRX1 IRX4 IRX6 ISG15 ISL1 ITPKA ITPRID1 IYD JAKMIP1 JCHAIN JSRP1 KCNA1 KCNB1 KCNC1 KCNC2 KCNC3 KCND3 KCNE1 KCNE4 KCNF1 KCNG1 KCNG3 KCNH1 KCNH2 KCNH8 KCNJ16 KCNJ3 KCNK15 KCNK2 KCNK3 KCNQ5 KERA KIAA0319 KIAA1210 KIF19 KIF1A KIF5A KIF5C KISS1R KLHDC7A KLK1 KLK10 KLK11 KLK13 KLK14 KLK4 KLK5 KLK7 KLK8 KLRC3 KREMEN2 KRT15 KRT16 KRT23 KRT31 KRT32 KRT37 KRT5 KRT6A KRT6C KRT75 KRT81 KRT83 KRTAP5-2 L1CAM L1TD1 LAMP3 LAX1 LBP LCN10 LCN2 LDHC LEP LGALS12 LGALS2 LGALS7 LGALS7B LGALS9B LGR5 LHFPL5 LHX2 LIN7A LINGO3 LMO3 LRAT LRP1B LRP2 LRRC10B LRRC14B LRRC26 LRRC31 LRRC4C LRRIQ1 LRRN1 LRTM2 LSAMP LTB LTF LUZP2 LY6D LY6G6C LY6K LYPD6 M1AP MAB21L4 MAG MAOA MAOB MAP3K19 MAP7D2 MAPK10 MAPK15 MAPK4 MARCO MAST1 MAT1A MCOLN3 MEGF10 MESP1 MFSD6L MGAT5B MGP MLXIPL MMP1 MMP10 MMP12 MMP13 MMP3 MMP7 MNX1 MOGAT2 MPP2 MS4A15 MS4A2 MS4A8 MSLN MSMB MT1A MT1H MUC13 MUC15 MUC16 MUC2 MUC5B MUC6 MUCL1 MX1 MYBPC1 MYCBPAP MYEOV MYH11 MYO3A MYO3B MYT1 MZB1 NAP1L2 NAT1 NBPF4 NBPF6 NCAM2 NCMAP NDP NEFM NEK10 NEK5 NELL2 NETO1 NEURL1 NGFR NHLRC4 NKAIN1 NKX2-8 NLGN1 NLGN4X NLRP2 NLRP7 NMU NOL4 NOVA1 NOX5 NPFFR2 NPW NPY1R NPY5R NRG1 NRG2 NRIP3 NRXN1 NRXN3 NTN4 NTNG1 NTRK2 NTRK3 NUGGC NUPR2 NWD1 NWD2 NXNL2 NXPH1 OBP2B ODAD2 OGDHL OLFM4 OMD OR2W3 ORM1 ORM2 OSR1 OTOR OXGR1 P2RX2 PADI2 PADI3 PAH PAK5 PALM3 PARD6B PAX1 PAX2 PAX8 PCDH10 PCDH20 PCDHA11 PCDHA12 PCDHA13 PCDHA2 PCDHA4 PCDHA6 PCDHB2 PCDHGA10 PCDHGB1 PCDHGB4 PCK1 PCOLCE2 PCP4 PCSK1N PCSK9 PDE10A PDE8B PDZK1 PDZK1IP1 PDZRN4 PEBP4 PEG10 PENK PGCKA1 PGLYRP2 PGR PHGR1 PI15 PI16 PI3 PIGR PIP5K1B PKHD1 PKP1 PLA2G10 PLA2G2A PLA2G3 PLAAT1 PLAAT2 PLAC1 PLAC8 PLEKHD1 PLEKHG4B PLEKHG7 PLEKHS1 PLIN1 PLIN4 PLIN5 PLP1 PLPPR5 PNCK PNMA3 PNMT PNPLA3 POF1B PON1 PON3 PPM1E PPP1R14C PPP1R1A PPP1R1B PPP1R36 PPP1R3C PPP2R2C PPP4R4 PREX2 PRG4 PRND PRODH PRSS12 PRSS21 PRSS3 PRSS50 PSCA PSG4 PTCHD1 PTGER3 PTGS2 PTPN20 PTPRN PTPRN2 PTPRT PTPRZ1 PTX3 PVALB PWWP3B PYDC1 PYHIN1 PYY RAB39B RAB3B RAB3C RAET1E RAET1L RAI2 RAMP1 RANBP3L RASAL1 RASD1 RASSF6 RBM24 RCOR2 RDH16 RELN RERGL RET RGN RGS22 RGS6 RGS9 RHBDL1 RHBDL3 RHBG RHCG RHEX RIC3 RIIAD1 RIMS1 RIMS2 RIMS4 RIPPLY3 RNASE7 RNF183 RNF212 ROBO2 ROPN1 ROPN1B ROPN1L RPL9 RPS27 RSPO1 S100A1 S100A2 S100A7 S100A8 S100A9 S100B S100P SACK1A SACK1E SAMD11 SBSN SCAND3 SCGB1D2 SCGB2A1 SCGB2A2 SCGN SCN7A SCNN1B SCNN1G SCUBE1 SCUBE2 SCUBE3 SDK2 SDR16C5 SEC14L2 SELE SEMA3B SEMA3E SERHL2 SERPINA11 SERPINA12 SERPINA3 SERPINA4 SERPINA5 SERPINA6 SERPINB2 SEZ6L SFTPA1 SFTPA2 SGPP2 SH3RF2 SHC4 SHISA2 SHISA6 SHISA9 SIGLEC12 SIGLEC15 SIGLEC6 SIM1 SIT1 SIX1 SIX2 SIX3 SLAIN1 SLC12A1 SLC13A2 SLC15A1 SLC15A2 SLC16A11 SLC16A6 SLC18A2 SLC19A3 SLC1A2 SLC23A1 SLC24A2 SLC25A48 SLC26A3 SLC27A2 SLC28A3 SLC30A2 SLC30A8 SLC34A2 SLC35D3 SLC35F3 SLC38A4 SLC39A2 SLC39A6 SLC40A1 SLC44A5 SLC5A1 SLC5A8 SLC6A11 SLC6A14 SLC6A15 SLC6A2 SLC6A4 SLC7A10 SLC7A2 SLC7A4 SLC8A2 SLC9A2 SLITRK5 SLITRK6 SLPI SMC1B SNCG SNORC SNTG2 SORCS1 SOSTDC1 SOWAHA SOX10 SOX2 SP5 SPAG17 SPAG6 SPATA4 SPESP1 SPIB SPINK5 SPINK8 SPMAP2 SPMIP5 SPP1 SPTBN4 SPTSSB SRPK3 SSTR2 ST6GALNAC1 ST8SIA2 ST8SIA6 STAB2 STC2 STEAP4 STUM SULT1C2 SUSD3 SVOPL SYCE1L SYNPO2L SYT1 SYT5 SYT8 SYTL5 TAC1 TACR1 TAT TBX1 TCEAL2 TCIM TCL1A TCN1 TEKT2 TENM2 TEX14 TF TFAP2B TFCP2L1 TFDP3 TFF1 TFPI2 TFR2 TGFBR3 TGM3 TGM5 THBS4 THPO THRSP TIFAB TIMD4 TIMP4 TINCR TLX1 TM4SF19 TMC5 TMEM139 TMEM150C TMEM213 TMEM215 TMEM232 TMEM26 TMEM270 TMEM40 TMEM45B TMPRSS4 TMPRSS6 TNFRSF17 TNMD TNN TNNT1 TNNT2 TNS4 TNXB TP63 TPRG1 TPSD1 TRARG1 TRH TRHDE TRIM58 TRPA1 TRPV3 TRPV6 TSLP TSPAN8 TSPYL5 TTC36 TTPA TUBA3C TUBA3D TUBB2B UBD UGT2B11 UGT2B15 UGT3A2 ULBP1 UMODL1 UNC5A UPK1A UPK3A UTS2 VEPH1 VGF VGLL1 VIPR2 VIT VSIG2 VSTM2A VSTM2L VTCN1 VWA2 VWDE WDR17 WDR72 WFDC2 WIF1 WNK4 WNT11 WNT4 WNT6 WT1 XCL2 XDH XIRP1 XK XKR9 ZBED2 ZBP1 ZBTB16 ZBTB18 ZFP57 ZIC4 ZMAT4 ZNF334 ZNF385B ZNF648 ZNF676 ZNF831 ZNF98 ZPLD1 ZSCAN1
